Paper: PMC6168699
Gene lists read by software from the paper's tables and supplementary files (Rummagene). Names were converted to human gene symbols, whatever the organism studied; row order is not kept.

Column: FEB4-8-1658-s006.xlsx-Sheet1-Unnamed_1
Caption: genes were optimised and organised into the inflammatory response qPCR array primer plate (Table **S1**)  Table S1. The primers of the inflammatory response qPCR array  Click here for additional data file
Genes (124): ETFA DKK1 CCR10 ABCG2 CCR9 MICB ENG SOX2 CXCL9 KIT FLOT2 PTCH1 CSF3 GZMA CD40 TLR4 CCR2 CD38 KITLG IFNAR1 FGFR2 IL12B MICA LATS1 STAT1 EGFR IL13 CXCL1 PRF1 GAPDH CSF2 IL10 ITGB1 ABCB5 EPCAM SPP1 HLA-C PDCD1 IGF1 IL4 CD34 MERTK ITGA6 NOTCH1 BMI1 WWC1 ERBB2 CXCR5 ALCAM CXCL2 PTPRC STAT3 IDO1 CTLA4 BCL2 IL12A IRF1 SMO WNT1 GATA3 FASLG CD24 MAML1 THY1 CXCL8 BMP7 DNMT1 EGF CCR4 GSK3B PROM1 MX1 CCL21 MS4A1 IKBKB GZMB DLL4 CCR7 ALDH1A1 FOXP3 NFKB1 ATXN1 TBX21 DLL1 NOTCH2 CXCR2 CSF1 MIF IL15 CCL20 IL23A TNFSF10 VEGFA CCR1 CXCL11 FZD7 NANOG CXCR1 JAK2 IL2 LIN28B BCL2L10 CXCR3 HIF1A CCL22 CXCR4 CGAS TGFB1 CD44 SAV1 CXCL12 LIN28A JAG1 CD274 CCL2 CCL28 CXCL10 IRF3 MYC MUC1 ITGA4 RORC KLF4 POU5F1
